Gene lists read by software from the paper's tables and supplementary files (Rummagene). Names were converted to human gene symbols, whatever the organism studied; row order is not kept.

Genes (78): ATAD5, SLC25A24, ESR1, TSPAN9, RANBP10, PLCG1, QTGAL, BCAS4, GLB1, SUMF1, RSBN1, PTPRG, AK7, TOP1, RAE1, MYO9B, GATAD2B, TBC1D31, LAMP1, TRIO, TAF4, MSI1, COL14A1, SMARCA4, PREX1, SYNRG, TEX14, DIDO1, CBX3, RPS6KB1, PBRM1, VAV3, BCAS3, ATXN7L3, ANKS1A, AHCYL1, KCND3, VSTM2L, SYTL2, MYO6, SULF2, ARFGEF2, CHEK2, ZMYND8, ACACA, PTPRN2, ADAMTS19, CCDC85C, RAD51C, RARA, STARD3, SGPP2, PIP4K2B, CYTH1, THRA, MED1, BLOC1S6, NCOA3, DEPDC1B, POP1, VPS35L, TATDN1, ATP1A1, NFS1, PPP1R12A, NOTCH1, ARHGAP19, DHX35, TBL1XR1, BSG, TAF2, PNPLA7, VAPB, RAB22A, MRPL45, USP31, CSE1L, ABCA5
Column: 13073_2015_167_MOESM3_ESM.xlsx-True_Positives-Validated_fusion_genes_found_in_the_BT-474_SK-BR-3_KPL-4_and_MCF-7_cell_lines

Genes (72): FCHO1, MTSS1, CARM1, PDE4D, ZNF704, PPM1E, TEAD4, SULF2, SEPTIN10, LRRFIP2, MATN2, PAPOLA, BCAS3, ESYT2, IQCK, SLC27A6, MYO9B, MYO19, RGS17, PI3, FBXL7, ABCC1, WDR82, MCF2L, SETD3, GPR37L1, AKAP13, STXBP4, PTPRG, NUP214, CMTM7, DOK5, PKIA, STAC2, CEP250, GCN1, ITPRID1, PCDH1, DRG1, ELOVL7, TLK2, BRIP1, RAD51C, GSDMB, SYAP1, TRPC4AP, SLC30A8, MED1, ZMYND8, COLEC10, NFIX, TOP1, IKZF3, CRYL1, ITCH, SENP6, CPNE1, BLTP3A, PSKH1, ATXN7, USP32, CTNNBL1, MED13, AMPD1, PREX1, CCDC32, PICALM, SNF8, DIAPH3, NUP210L, ULK4, NAAA
Column: 13073_2015_167_MOESM3_ESM.xlsx-True_Positives-Unnamed_1

Genes (14): ALDOA, SULF2, SKA2, AMH, BCAS4, ATXN7, PTGES3L-AARSD1, LTBR, CA4, TRIM37, CXorf38, BCAS3, TOP1, VMP1
Column: 13073_2015_167_MOESM3_ESM.xlsx-Probable_True_Positives-Genes_considered_as_probable_true_positives

Genes (13): S100PBP, VMP1, BCAS3, CFAP251, SLC25A24, REG4, RPS6KB1, FHAD1, GTPBP10, TANC2, PREX1, MED1, PRRT2
Column: 13073_2015_167_MOESM3_ESM.xlsx-Probable_True_Positives-Unnamed_1

Genes (28): SUMF1, STX16, RAB22A, SKA2, TBC1D31, TRPC4AP, BCAS4, BSG, RPS6KB1, BRD4, TOB1, RARA, MED1, TLK2, GLB1, CYTH1, ZMYND8, CCDC85C, VAPB, MED13, AHCTF1, SMARCA4, ACACA, THRA, TATDN1, ERBB2, ANKHD1, ARFGEF2
Column: 13073_2015_167_MOESM3_ESM.xlsx-FusionCatcher_-_Edgren-Gene_1_symbol_5end_fusion_partner; 13073_2015_167_MOESM3_ESM.xlsx-FusionCatcher_-_Edgren-Gene_1_id_5end_fusion_partner

Genes (29): STAC2, ACSF2, MYO9B, SYNRG, NAAA, SNF8, NFIX, MRPL45, VMP1, TLK2, GRB7, SETD3, CARM1, GSDMB, STXBP4, SULF2, IKZF3, MYO19, LRRFIP2, PCDH1, RFX1, PKIA, RAE1, BCAS3, ZNF704, CEP250, EIF3H, RPS21, CMTM7
Column: 13073_2015_167_MOESM3_ESM.xlsx-FusionCatcher_-_Edgren-Gene_2_symbol_3end_fusion_partner; 13073_2015_167_MOESM3_ESM.xlsx-FusionCatcher_-_Edgren-Gene_2_id_3end_fusion_partner

Genes (25): PAPOLA, HEPHL1, DDX5, ADAMTS19, ARFGEF2, TANC2, TBL1XR1, RAB11FIP3, PPP1R21, SLC33A2, SLC25A24, SPATC1L, PPP1R16A, MYO9B, BCAS4, ATXN7L3, RSBN1, EEF1D, PLCG1, SMARCA4, ABCA5, MYO6, PTGES2, RPS6KB1, SULF2
Column: 13073_2015_167_MOESM3_ESM.xlsx-FusionCatcher_-_ENCODE-Gene_1_symbol_5end_fusion_partner

Genes (26): AK7, LRRC14, TOP1, CAPN15, STON1, FCHO1, POLG2, SULF2, PRICKLE2, ABCC1, FTCD, CA4, FAM171A2, GPT, RGS17, SENP6, CARM1, BCAS3, VMP1, CYSTM1, PANX1, TMEM59L, NAPRT, SLC27A6, WDR62, SEMA3B
Column: 13073_2015_167_MOESM3_ESM.xlsx-FusionCatcher_-_ENCODE-Gene_2_symbol_3end_fusion_partner

Genes (27): PLCG1, MYO6, SLC25A24, PPP1R16A, RSBN1, BCAS4, MYO9B, REX1BD, DDX5, PAPOLA, HEPHL1, ABCA5, SLC33A2, PTGES2, PPP1R21, EEF1D, ARFGEF2, SPATC1L, BMERB1, ADAMTS19, SULF2, ATXN7L3, TBL1XR1, TANC2, RPS6KB1, RAB11FIP3, SMARCA4
Column: 13073_2015_167_MOESM3_ESM.xlsx-FusionCatcher_-_ENCODE-Gene_1_id_5end_fusion_partner

Genes (27): SULF2, PRICKLE2, TMEM59L, VMP1, TOP1, NAPRT, WDR62, CAPN15, BCAS3, CARM1, PANX1, POLG2, FTCD, GPT, FAM171A2, ABCC1, LRRC14, FCHO1, SEMA3B, RGS17, CYSTM1, SARS1, CA4, SLC27A6, SENP6, STON1, AK7
Column: 13073_2015_167_MOESM3_ESM.xlsx-FusionCatcher_-_ENCODE-Gene_2_id_3end_fusion_partner

Genes (56): GLB1, GATAD2B, CYTH1, VAX2, NCOA2, RPS6KB1, TP53RK, SELENOW, MED1, DHX35, PPP1R12A, ADAMTS19, MED13, P2RY6, TPD52, ATXN7L3, TATDN1, PIP4K2B, RPL38, NOTCH1, STARD3, ANKHD1-EIF4EBP3, BSG, PREX1, URGCP, STX16, ACACA, BCAS4, ANKHD1, DIDO1, TBC1D31, ARFGEF2, VAPB, RAB22A, TRPC4AP, KLHDC2, CCDC85C, BRD4, TPD52L2, ZMYND8, SULF2, SUMF1, PAPOLA, LRP1B, SCNN1A, SKA2, VAMP1, TOB1, RARA, RRM2, SLC39A1, USP32, SMARCA4, RSBN1, LAMP1, AHCTF1
Column: 13073_2015_167_MOESM3_ESM.xlsx-SOAPfuse_-_Edgren-up_gene

Genes (53): CEP250, SETD3, BCAS3, TTI1, MED1, PRICKLE2, FAM171A2, RAD51C, CPNE1, PLXDC1, ZNF704, AK7, SYNRG, PCDH1, ARHGEF17, STXBP4, GSDMB, DNAJC5, MCF2L, CMTM7, TTYH2, MYO19, MRPS24, SLC13A3, SULF2, STAC2, PKIA, SNTB1, NAAA, RRM2, MRPL45, ITCH, IKZF3, CARM1, MYO9B, SNF8, ATP6V1B1, NUP210L, ZMYND8, EIF3H, TNFRSF1A, DOK5, CRTC2, MRPS28, FRY, VMP1, ACSF2, NUP214, RFX1, LRRFIP2, SLC27A6, RAE1, NFIX
Column: 13073_2015_167_MOESM3_ESM.xlsx-SOAPfuse_-_Edgren-dw_gene

Genes (69): ADSL, PDE8A, CHCHD2, TAF4, MYO9B, SLC33A2, ADAMTS19, SMARCA4, NUDT14, NSUN4, VAX2, DPM2, ATXN7L3, BCAS4, NOP9, SCNN1A, COQ8B, BMERB1, ARFGEF2, ABCA5, AKAP8L, SF3A2, VAV3, TNFRSF12A, PLCG1, SULF2, FBXL8, REX1BD, HACL1, GCN1, EEF1D, TPD52L2, UBA2, FBXL19, MTAP, TCF25, SMG5, CRELD1, SLC25A24, DDX5, BCAS3, TANC2, PAPOLA, MYO6, TNPO2, DHRS1, TBL1XR1, LMAN2, HSF4, ASL, HEPHL1, ICA1L, RPS6KB1, TUBGCP2, CIRBP, SYTL2, NELFA, STYXL1, RSBN1, GPBP1L1, YWHAB, IL17RC, CRIP2, HARS2, OTUD6B, MFGE8, ESR1, ERBB2, CCDC159
Column: 13073_2015_167_MOESM3_ESM.xlsx-SOAPfuse_-_ENCODE-up_gene

Genes (63): AK7, FAAH, NUMBL, RABGGTA, BCAS3, PLPPR2, VMP1, ATP6V1B1, CRELD1, TMEM120A, LRRC69, WTIP, MC1R, PABPC1L, NOL3, ADAM8, LTB4R, ATXN7, INO80C, ABCC1, SULF2, FAM174C, POLG2, BRIP1, PHKG1, ORAI3, AMH, TOP1, HAPLN3, TMEM59L, AKAP8, TNFRSF1A, HSF4, PAQR6, FAM171A2, CCDC17, MSI1, RGS17, SLC27A6, JAG2, PICALM, PIP5KL1, CA4, LRRC14, FCHO1, DNAJC5, PRICKLE2, CRCP, CARM1, NDUFV1, LGR6, CCDC170, MXD3, CRIP1, ZMAT2, PANX1, NAPRT, SGSM3, FBXW9, SENP6, GRB7, COLQ, THOC6
Column: 13073_2015_167_MOESM3_ESM.xlsx-SOAPfuse_-_ENCODE-dw_gene

Genes (53): HNRNPA3, SBNO1, SULF2, STXBP4, TRAM1, TRPC4AP, TTI1, SACK1H, TATDN1, ECH1, STARD3, GSDMB, ZMYND8, AHCTF1, SLC1A5, STX16, SEC16A, PKIA, HFM1, BCAS3, HGSNAT, RAB22A, PPP6R3, SGCG, IKZF3, GREB1, MED1, SUMF1, KRT7, BSG, PREX1, DNAJC5, ACSF2, THRA, SMCHD1, CSE1L, ANKHD1, ATXN7, RPS6KB1, RABGGTA, NOTCH1, RRM2, CYTH1, BCAS4, GRB7, GLB1, GSE1, NCOA2, PPP1R3F, DCPS, RPL32, LAMP1, UNC45B
Column: 13073_2015_167_MOESM3_ESM.xlsx-deFuse_-_Edgren-gene1

Genes (48): GSDMB, PID1, ZNF217, TRIM31, LRRFIP2, CEP250, OSGIN2, TATDN1, ZNF704, SKAP1, MED13, PCDH1, CMTM7, SKA2, NFIX, ZSCAN22, ST3GAL4, BCAS3, ANKRD30BL, STAC2, DOK5, DHRS1, NUP214, RAE1, NUBPL, CPNE1, FKRP, HNRNPL, KRT8, GSE1, VAPB, SNF8, TPD52L2, ARFGEF2, MED1, E2F6, TOB1, ACSF2, NAAA, MYO9B, IQANK1, HFM1, MIEN1, EIF3H, DIDO1, MCF2L, RARA, SHANK2
Column: 13073_2015_167_MOESM3_ESM.xlsx-deFuse_-_Edgren-gene2

Genes (57): BSG, LAMP1, GRB7, HFM1, PPP6R3, KRT7, CYTH1, RRM2, STXBP4, TATDN1, STARD3, PREX1, UNC45B, SLC1A5, ZMYND8, RABGGTA, SULF2, BCAS3, RPS6KB1, GSDMB, SUMF1, SBNO1, TTI1, MED1, MT-ND5, IKZF3, ATXN7, RAB22A, RPL32, ACSF2, BCAS4, GSE1, STX16, GREB1, ACACA, HNRNPA3, ECH1, CSE1L, SYNRG, AHCTF1, NCOA2, PPP1R3F, TRPC4AP, SMCHD1, GLB1, ANKHD1, SACK1H, THRA, MYO19, NOTCH1, DCPS, TRAM1, HGSNAT, SEC16A, PKIA, DNAJC5, SGCG
Column: 13073_2015_167_MOESM3_ESM.xlsx-deFuse_-_Edgren-gene_name1

Genes (51): GSDMB, ACSF2, KRT8, VAPB, MRPL45, ZNF217, MED13, NFIX, TRIM31, TOB1, OSGIN2, MT-CO3, RARA, ANKRD30BL, PCDH1, CPNE1, LRRFIP2, MED1, DHRS1, NUBPL, MT-ATP6, GSE1, ARFGEF2, CEP250, SKAP1, SKA2, ZNF704, SNF8, MYO9B, E2F6, SHANK2, HFM1, TPD52L2, ST3GAL4, DOK5, MIEN1, HNRNPL, PID1, NUP214, RAE1, FKRP, NAAA, RRM2, STAC2, ZSCAN22, BCAS3, CMTM7, TATDN1, EIF3H, MCF2L, DIDO1
Column: 13073_2015_167_MOESM3_ESM.xlsx-deFuse_-_Edgren-gene_name2

Genes (87): TMEM59L, ATP9A, EEF1D, GABRB3, ELP2, DGAT1, CCDC159, SGCG, DMBX1, SPICE1, PBX3, GOSR1, KYAT3, SMARCA4, ISOC1, GCN1, RSBN1, ADSL, SACK1H, DDX42, SLC27A6, FAM193A, GPBP1L1, NFATC2, SPACA6, POTEF, GREB1, KIAA1614, ARRDC1, ARRB1, PEDS1, SLC25A24, CARTPT, ATXN7L3, CRIP1, WDR62, NCOA3, BCAS4, SDHA, SMU1, PAPOLA, BMERB1, MDN1, ZMYND19, ATXN7, GSE1, ZNF526, TARDBP, SKA2, SUPT7L, STYXL1, PALM3, MMS22L, PARP15, CLNK, RPS6KB1, DCST1, BCAS3, VAMP8, VMP1, TRAPPC4, CA4, DDX10, VAX2, FOXA1, RFFL, UNK, ZNF454, FCHO1, HSF4, TBL1XR1, KDELR1, CRX, SARNP, DPP7, OSGEPL1, SULF2, ZNF561, TANC2, HFM1, PMPCA, SCRN3, ZNF652, C1orf54, RRM2, PRICKLE2, ATAD3C
Column: 13073_2015_167_MOESM3_ESM.xlsx-deFuse_-_ENCODE-gene1

Genes (74): RABGAP1L, CFAP44, NAPRT, E2F6, SLC39A6, DSCAML1, TPD52L2, GNPTG, IQANK1, SCART1, PLPPR2, EIF3CL, MTG2, ZMYND19, EFCAB11, NOL3, ARRDC1, TMEM120A, UCK1, CA4, SYTL2, MYO9B, GRIN2D, CAPN3, PINLYP, RNF4, CPLX1, ABCA5, FAM171A2, PRICKLE2, PNPLA7, KLHL35, RAD17, CIART, SLC2A10, BCAS3, EFNA4-EFNA3, ADAMTS19, ARFGEF2, GUSB, MASP2, INPP5E, TANC2, CDKN2A, PID1, SIX4, ATXN7, CARM1, NPIPB15, CCDC74A, GPN1, AK7, RGS17, KANSL2, SARS1, SGSM3, MSI1, ATP6V1B1, REX1BD, VMP1, SULF2, NME4, CRIP2, ZNG1E, ATP6V0A2, BCAS4, TTC6, STX6, HSF1, RIPOR1, VAMP5, ABCC1, TBX4, CCDC17
Column: 13073_2015_167_MOESM3_ESM.xlsx-deFuse_-_ENCODE-gene2

Genes (89): SLC27A6, PRICKLE2, CA4, VAMP8, GREB1, SPICE1, CRIP1, UNK, HSF4, SMARCA4, TBL1XR1, CARTPT, PARP15, CLNK, FCHO1, KIAA1614, ARRB1, ADSL, KDELR1, DGAT1, NCOA3, MMS22L, PMPCA, RPS6KB1, ARRDC1, SPACA6, ZNF454, DPP7, BCAS3, ELP2, TRAPPC4, RRM2, GCN1, GSE1, GOSR1, ISOC1, SGCG, ATXN7L3, WDR62, RSBN1, DDX42, TMEM59L, DDX10, MTG1, SKA2, ATAD3C, DMBX1, ZMYND19, EEF1D, PBX3, PAPOLA, ATXN7, BMERB1, C1orf54, FOXA1, ZNF561, CCDC159, POTEF, SLC25A24, RFFL, FAM193A, SACK1H, SMU1, PALM3, BCAS4, ZNF526, GPBP1L1, GABRB3, DCST1, SDHA, ATP9A, SCRN3, SARNP, VAX2, NBPF8, PEDS1, SUPT7L, ZNF652, TANC2, MDN1, STYXL1, VMP1, OSGEPL1, TARDBP, CRX, NFATC2, KYAT3, SULF2, HFM1
Column: 13073_2015_167_MOESM3_ESM.xlsx-deFuse_-_ENCODE-gene_name1

Genes (72): ABCC1, UCK1, CRIP2, INPP5E, TMEM120A, RIPOR1, EIF3CL, CCDC17, MTG2, FAM171A2, MYO9B, CPLX1, CARM1, TPD52L2, AK7, ATP6V1B1, TANC2, E2F6, EFCAB11, SIX4, CIART, GPN1, CA4, NOL3, KANSL2, ARRDC1, BCAS4, TBX4, REX1BD, PNPLA7, STX6, ARFGEF2, DSCAML1, PINLYP, TTC6, PRICKLE2, VAMP5, MASP2, SLC2A10, NPIPB15, RABGAP1L, ZMYND19, ATXN7, RRM2, PID1, SYTL2, NBPF15, RNF4, RAD17, VMP1, NME4, ADAMTS19, NAPRT, CCDC74A, PLPPR2, ABCA5, ATP6V0A2, MSI1, ZNG1E, RGS17, KLHL35, CFAP44, SLC39A6, GUSB, GRIN2D, SGSM3, SULF2, CDKN2A, CAPN3, HSF1, BCAS3, GNPTG
Column: 13073_2015_167_MOESM3_ESM.xlsx-deFuse_-_ENCODE-gene_name2

Genes (104): DHRS2, EEF2, FBXL20, RPS6KB1, SULF2, AHNAK, LRRC59, CD63, OSBPL9, PARP1, ERH, ULK4, RPL19, BSG, GAPDH, PPP1R12A, LASP1, MED1, RARA, BCAS4, PSMD3, PGAP3, TRIM37, PSAP, ANKHD1-EIF4EBP3, SUMF1, KRT7, ARHGDIA, TOB1, ATP5F1A, MIEN1, CALR, GABRA3, ZFP36L1, LAMP1, LIMK2, SRPK2, TATDN1, VCP, CRAT, CFL1, MRPL49, CYTH1, MED13, FLII, SMARCA4, CISD3, ENO1, FOXA1, MUC6, ARFGEF2, AHCTF1, STARD3, LRP1B, USP32, TBC1D31, ALDOA, ARL6IP1, PKM, MUC20, RBM12, THRA, TMBIM6, ERBB2, MRPL45, CTSD, TAF15, NOTCH1, ACADVL, CCDC85C, TRPC4AP, UQCRHL, IGFBP5, ATP6AP2, FADS2, KRT19, FASN, CDCA5, RSBN1, ZMYND8, CS, RAB22A, FDFT1, ORMDL3, DIDO1, FUS, SKA2, ATP5F1B, P4HB, KLHDC2, TEX36, HNRNPM, LDHA, TMSB10, TPD52, ACACA, GLB1, RPL23, VAPB, DIO2, PCBD2, SARNP, TP53I11, SAP18
Column: 13073_2015_167_MOESM3_ESM.xlsx-TopHatFusion_-_Edgren-TRPC4AP

Genes (104): SDC1, MYO9B, PEPD, ELOVL5, PCBD2, IKZF3, PKM, DHFR, NUP214, FUS, MLPH, PPM1D, APP, TTC6, VWA3B, SF3A2, ZNF217, ACSF2, DOCK11, RTF2, CANX, GAPDH, MDH2, NKAIN3, PCDH1, SNTB1, MRPS28, SETD3, SKAP1, VCP, CPSF4, SEC61A1, ARHGAP21, GSDMB, PRDX1, HNRNPA2B1, MCF2L, FLNA, NAAA, PLEC, LRRFIP2, DOK5, PRPF6, NFIX, ALDOA, DDX17, SCML2, KIF1A, PKIA, STAC2, MYO19, HNRNPU, UQCRH, BCAS3, KRT19, S100A14, FASN, MRFAP1, GALNT17, MRPL45, SNF8, UBB, RPL19, EDARADD, RPL8, EIF3H, ATP6V0E1, CLEC2L, VMP1, CARM1, NUCLEOLIN, PREX1, PLXDC1, PP2D1, CMTM7, LASP1, BAG4, PGK1, ZNF704, DDX3X, TTI1, DSP, EIF3B, RAE1, ZNF207, CRB1, EEF1A2, PRRC2B, DHRS2, MAGED2, ZNF185, PEX19, SYNRG, SULF2, IGFBP5, AHNAK, STXBP4, HSP90AB1, GNAS, PI3, ERBB2, CEP250, YWHAG, HDGF
Column: 13073_2015_167_MOESM3_ESM.xlsx-TopHatFusion_-_Edgren-MRPL45

Genes (36): ADAMTS19, SLC39A5, EME2, SAMD4B, BCAS3, ARFGEF2, PSME2, QTGAL, RPS6KB1, SMARCA4, LRRN4CL, YRDC, FOXA1, ABCA5, TBL3, MYO9B, TANC2, ARRB1, NMD3, BCAS4, TMEM179B, ZACN, CHPF2, RSBN1, SUDS3, GCN1, SULF2, CA4, DSCAML1, DEAF1, HAGHL, RAD9A, SPTAN1, PPP1R16A, PAGR1, PRR4
Column: 13073_2015_167_MOESM3_ESM.xlsx-TopHatFusion_-_ENCODE-TANC2

Genes (37): CA4, RNF31, PRRT2, KLHL35, DCAF4, EXOC7, TBX2, TRAPPC4, TTC6, MSI1, EPS8L2, IDI1, TAF6L, NOXO1, ANKRD52, SMARCD3, CCDC78, PPP1R16A, PEDS1-UBE2V1, CARM1, SPSB3, SULF2, PRICKLE2, SAMD4B, SLC27A6, ZNF217, FCHO1, DUT, SLC9A8, PSMD6, PPP1CA, PHKA2, DYNC2I2, VMP1, BCAS3, TANC2, C1orf122
Column: 13073_2015_167_MOESM3_ESM.xlsx-TopHatFusion_-_ENCODE-CA4

Genes (27): RASSF7, ZNF197, AHCYL2, TPM3, CD81, CCDC32, TPT1, NECTIN2, TCF7L1, CLASRP, CCM2, ZMIZ1, FRMD4A, CBL, SLC6A8, MED13L, B4GALNT3, COG3, URI1, LHFPL6, MGAT5, TTLL11, VHL, CDK17, NALF1, BRPF3, MRPS28
Column: 13073_2015_167_MOESM4_ESM.xlsx-True_Positives-Validated_fusions_in_the_gliomas_dataset_supplementary_material_Bao_et_al_Genome_Research_2014

Genes (27): SPAG6, CBX3, SNTG1, AADAT, ASPH, SERP2, DENND5B, KIF1B, CTTNBP2, SCUBE2, FIBCD1, PFKP, CLPSL1, FBXO2, GRIP1, OGDH, ADAR, CCDC39, GABRA3, SLC6A20, BRK1, CHMP2B, KCNC2, KIAA0825, MAT1A, TMEM178B, CHGB
Column: 13073_2015_167_MOESM4_ESM.xlsx-True_Positives-Unnamed_1

Genes (43): B4GALNT1, MAP3K2, FHOD3, MED1, MYO6, EGFR, FIP1L1, NFKBIB, RAF1, ATF7, DHPS, SPEN, CFAP20DC, RNFT2, AGPAT4, BAZ2A, CLASP2, TADA2A, HSPBP1, TRIM66, EXOC3, LMBRD1, KIAA0408, ELK1, AKAP6, BCAT1, CNOT2, CLOCK, ATP7B, AGAP2, CAV3, PLET1, ELAVL2, NAXE, CHID1, KDM5A, DHX35, KCNQ1, ABCC4, ANO2, CNTNAP2, CADPS, SCEL
Column: 13073_2015_167_MOESM4_ESM.xlsx-Probable_True_Positives-Gene1

Genes (42): LPAR1, SUCLG2, TBC1D5, CSGALNACT2, USP12, SRGAP3, RAB23, VWA8, SLC25A13, IFT81, SENP6, TRMT6, FIP1L1, PLGRKT, PPP1R9A, SRD5A3, GPRC5A, STIM1, MDM2, MCTP1, SKI, ZNF595, TSFM, CADM1, DCLK1, HMGA2, TFDP2, PCDH15, TOM1L2, PIK3C2A, DEAF1, PAK4, SSU72, ALDH6A1, DCTN2, TJAP1, DNM2, MED24, TAC3, DCUN1D4, RHOBTB3, TTC28
Column: 13073_2015_167_MOESM4_ESM.xlsx-Probable_True_Positives-Gene2

Genes (180): EIF3K, EMC3, PMF1, TMSB4Y, NCKAP1, EGR1, TTYH3, TSPAN9, PTMS, DNM2, IFT81, ABHD13, FIP1L1, DHX35, LCAT, PCLO, C1QL1, CLASRP, FARSA, MED13L, CHI3L1, GPX7, MMP24OS, KCNQ1, TCF7L1, SPEN, PPIG, MAP7D1, RFPL1, DHPS, CADM4, AGAP2, TFDP2, PES1, PDZRN4, RAB23, NECTIN2, SEC31A, NFIX, LRP10, SERINC1, PDZRN3, HDAC4, FTH1, KMT2C, TIMP2, CCM2, VHL, PPP1R9A, MED1, ALDOA, NALF1, EGFR, NAXE, C1GALT1, CD81, VIM, USP12, RPE, SLC25A13, CYP4F12, ACTB, GARRE1, TRERF1, TJAP1, AKAP6, SLC6A8, LTF, TSPAN31, COG3, ANO2, AP2A2, BRK1, RND2, GPR162, NAV2, RAF1, ATF7, MAP3K2, DCLK1, ROCK2, GFAP, TSTD2, ZMIZ1, LHFPL6, BBS2, TRIM66, ZNF197, PCDH15, TMEM116, MRPS28, TPT1, MAP4K3, ELAVL2, TMEM141, NPL, DCUN1D4, LDLRAD2, MYO6, DNAJC3, BCKDK, TPST1, ZNF71, PAK4, CUL2, DDIT4, XRCC1, CST3, TOM1L2, CHID1, ANKRD52, MTG1, MAP4, MGAT5, VWA8, RRM1, FRMD4A, MBP, URI1, BAZ2A, BCAT1, PLAAT1, DTD2, PDCD6IP, TSC22D4, PTPN4, DIPK1A, HMGA2, CRELD1, TRMT6, ASH1L, TTLL11, WDTC1, SPARC, GDPGP1, COMMD1, PIAS2, SRD5A3, OS9, CACNG4, HDAC8, EEF1AKMT3, BAZ2B, VPS45, ATXN7L1, ADGRV1, CLU, CDK17, LMO1, KIF1B, MYCBP2, PLGRKT, COL2A1, ZNF572, KDM5A, SRGAP3, CSGALNACT2, B3GLCT, SNX10, ELK1, RASSF7, TBC1D5, TPM3, DRAXIN, CHD4, SACS, AHCYL1, AHCYL2, ZBED4, S100B, POLN, ZNF141, ADAP2, TOMM40, BRPF3, APOE, SMDT1, TAOK1, ZNF593, B4GALNT3
Column: 13073_2015_167_MOESM4_ESM.xlsx-FusionCatcher_-_gliomas-Gene_1_symbol_5end_fusion_partner

Genes (164): CACNG1, OGDH, MDM2, B3GNT2, CAV3, CLPSL1, ASPH, SLC6A20, CD74, CNTN1, SSU72, CITED1, CNOT2, MCTP1, SCD5, LRRC20, SPAG6, VHL, BGLAP, TTC28, LPAR1, GPRC5A, CS, CNN3, CHGB, DPP10, POLE4, NPDC1, TADA2A, P2RX4, PRRT3, OS9, BBS5, AP1M2, CRYBG3, FIBCD1, RNFT2, RHOBTB3, DACH2, ZNF664, LMBRD1, SPARC, TNFSF13B, SENP6, FHOD3, MYBPH, CHMP2B, PFKP, CPE, KCNC2, TBCEL, PSMB10, KIF1B, FIP1L1, EVI5, PTN, DEAF1, NFKBIB, SUPT20H, DCTN2, HTT, TBC1D13, ATP7B, HSPBP1, GABRA3, PLEKHO1, ZNF428, KAT8, MED24, ABCC4, CYP4F12, MRPL14, ADAMTS15, SNTG1, SMIM17, WDSUB1, COL4A1, TAC3, TMEM178B, SPARCL1, AGTRAP, SELENOT, GRIP1, SYCE2, TCF7L1, SCART1, SHISAL2A, CIMAP1D, KIAA0408, ACTN4, SCEL, KLC1, SYMPK, CHI3L1, BRK1, NUDT21, IRS2, PLGRKT, GPC6, MRPS31, MBD6, AVIL, NRCAM, CADM1, CCT3, BCAN, CNTNAP2, RNF135, ST3GAL6, SEMA3A, CLOCK, AGPAT4, TMSB4X, NEFH, ALDH6A1, MAT1A, APOE, KIF5A, RIC3, B4GALNT1, CNP, PLET1, LRIG1, NAV2, SQLE, SKI, CNKSR1, DNER, EGFR, TWIST2, AQP1, TSFM, AADAT, SERP2, GFAP, CRYAB, CCDC183, ANKRD13B, DHX9, ADAR, CDK4, DENND5B, REM2, SENP1, TEX12, SCUBE2, SBF2, CCND1, PRUNE2, NES, QKI, KIAA0825, ETHE1, ATP6V1C1, CLU, TTLL13, ST8SIA5, CCDC39, GAL3ST1, STIM1, HOOK2, CLASP2, DPP7, TBC1D5
Column: 13073_2015_167_MOESM4_ESM.xlsx-FusionCatcher_-_gliomas-Gene_2_symbol_3end_fusion_partner

Genes (182): CADM4, EGFR, RPE, ABHD13, TSTD2, PCLO, LDLRAD2, PTMS, NAXE, ZNF572, DRAXIN, COMMD1, VHL, ANKRD52, TPT1, LRP10, PTPN4, DDIT4, TPST1, CFAP20DC, HDAC8, SNX10, ELAVL2, RASSF7, B3GLCT, CACNG4, ALDOA, DCLK1, MAP4K3, ZBED4, MAP3K2, FTH1, NAV2, PLAAT1, PAK4, BCAT1, PLGRKT, TTYH3, PDCD6IP, DIPK1A, BAZ2B, KCNQ1, BAZ2A, CYP4F12, SEC31A, KMT2C, VWA8, CD81, PPP1R9A, ELK1, CST3, URI1, MAP7D1, CUL2, POLN, BBS2, TRMT6, DHX35, IFT81, TBC1D5, CRELD1, LCAT, CSGALNACT2, CCM2, TMEM141, ADGRV1, ANO2, TJAP1, BCKDK, DNM2, OS9, PPIG, TRIM66, MYO6, C1GALT1, CHID1, S100B, SACS, GPR162, DCUN1D4, DTD2, VPS45, DNAJC3, EMC3, MTG1, RRM1, FRMD4A, PDZRN4, COL2A1, BRPF3, SLC25A13, AHCYL2, CDK17, RAB23, GPX7, SRD5A3, MBP, SPEN, KDM5A, XRCC1, FIP1L1, CLU, MGAT5, DHPS, LTF, B4GALNT3, TSPAN31, PCDH15, EGR1, MED1, CHD4, GFAP, MYCBP2, SERINC1, WDTC1, ASH1L, COG3, PES1, TOM1L2, MMP24OS, ACTB, VIM, CHI3L1, TPM3, SMDT1, TIMP2, CLASRP, TTLL11, ATXN7L1, TIGAR, KIF1B, APOE, ZNF593, LMO1, NECTIN2, TSPAN9, TMEM116, GDPGP1, GARRE1, EEF1AKMT3, TOMM40, HMGA2, TMSB4Y, ZNF141, PDZRN3, EIF3K, ADAP2, TCF7L1, FARSA, ZMIZ1, C1QL1, ATF7, BRK1, SLC6A8, LHFPL6, ROCK2, MAP4, NFIX, ZNF197, MRPS28, RAF1, NPL, SPARC, NALF1, RND2, ZNF71, AP2A2, PIAS2, PMF1, TAOK1, AKAP6, TFDP2, RFPL1, NCKAP1, TSC22D4, USP12, HDAC4, MED13L, TRERF1, SRGAP3, AHCYL1, AGAP2
Column: 13073_2015_167_MOESM4_ESM.xlsx-FusionCatcher_-_gliomas-Gene_1_id_5end_fusion_partner

Genes (163): KAT8, SBF2, MRPL14, SLC6A20, PLGRKT, QKI, RNF135, CLPSL1, TWIST2, CNTNAP2, KIF5A, TCF7L1, CYP4F12, COL4A1, TTC28, NUDT21, SCART1, TMSB4X, STIM1, SUPT20H, DPP10, CLASP2, GPRC5A, SYMPK, TBCEL, SSU72, LRIG1, ZNF428, SYCE2, ETHE1, ABCC4, PSMB10, CIMAP1D, BRK1, AADAT, EVI5, PTN, AQP1, HOOK2, AVIL, MDM2, CPE, AGTRAP, ATP6V1C1, MAT1A, TNFSF13B, MED24, GFAP, KCNC2, CRYAB, TBC1D13, CNKSR1, MCTP1, ST3GAL6, MBD6, SCUBE2, IRS2, CAV3, ADAR, HTT, TBC1D5, ATP7B, HSPBP1, WDSUB1, B3GNT2, NEFH, FIBCD1, NPDC1, KLC1, CACNG1, B4GALNT1, NAV2, CLOCK, DEAF1, CHGB, MYBPH, OS9, GAL3ST1, PLEKHO1, SCD5, SENP1, CNP, CCDC183, CNTN1, SMIM17, KIAA0408, CLU, CDK4, RHOBTB3, DACH2, TAC3, REM2, NFKBIB, DCTN2, TADA2A, NRCAM, RNFT2, VHL, SERP2, CNOT2, BBS5, SPARCL1, EGFR, DNER, PLET1, ST8SIA5, CITED1, FIP1L1, SPAG6, P2RX4, KIAA0825, FHOD3, CCT3, DPP7, GRIP1, CCND1, OGDH, KIF1B, GPC6, ALDH6A1, ZNF664, CADM1, CNN3, SHISAL2A, RIC3, AP1M2, CD74, CS, LMBRD1, ACTN4, SEMA3A, SQLE, MRPS31, SCEL, APOE, SPARC, SELENOT, CHI3L1, AGPAT4, PRUNE2, CHMP2B, ASPH, POLE4, TMEM178B, LPAR1, DHX9, BCAN, BGLAP, SENP6, TSFM, LRRC20, SKI, ADAMTS15, ANKRD13B, PFKP, TEX12, DENND5B, SNTG1, PRRT3, GABRA3, CRYBG3, TTLL13, NES
Column: 13073_2015_167_MOESM4_ESM.xlsx-FusionCatcher_-_gliomas-Gene_2_id_3end_fusion_partner

Paper: PMC4445815 (part 1 of 2)
